Paper: PMC5061590
Source: Rummagene, which extracts columns of genes from supplementary tables. Genes are given as human symbols even where the study used another organism, and not in the table's order.

Column: v1.xml-Table_2-Feature_1; v1.xml-Table_3-Feature_1; v1.xml-Table_4-Feature_1
Genes (5): ATP5PF, F8, F7, F10, F9
